Source: Rummagene, which extracts columns of genes from supplementary tables. Genes are given as human symbols even where the study used another organism, and not in the table's order.

Genes (566): A2M ABCF1 ABHD17C ACSM1 ACTN1 ACTN4 ACYP1 ADD3 AHCY AHNAK AHSG AKAP6 ALB ALDOA ALYREF ANP32B ANXA1 ANXA3 ANXA4 ANXA5 ANXA6 ANXA7 APCS APEX1 APOA1 APOE ASAH1 ATP1B1 ATP5F1A ATP5ME ATP5MJ ATP5MK ATP5PO ATP6V1B2 ATP6V1G1 AZGP1 AZU1 B4GALT7 BASP1 BAX BCAP31 BET1L BGN BLZF1 BRF1 BST1 C11orf98 CALD1 CALML5 CALR CAMP CANX CAP1 CAPG CAPRIN1 CCDC124 CCT2 CCT3 CCT4 CCT5 CCT8 CD163 CD44 CD55 CD59 CD63 CD99 CDC42 CDSN CDV3 CEACAM1 CEACAM5 CEACAM6 CEACAM7 CEACAM8 CFB CFL1 CHLSN CHMP4B CHTOP CIRBP CKB CKMT1A CLTA CLTC CLU CMA1 CMTM6 COA3 COL12A1 COL14A1 COL1A1 COL1A2 COL3A1 COL6A1 COL6A2 COL6A3 CORO1A CORO1C COTL1 COX5B COX6C COXFA4 CP CPA3 CRIP1 CRYAB CSTA CSTB CTSB CTSD CTSG CYB5A CYB5B CYB5R3 CYCS CYRIB DBI DBNL DCD DCN DDRGK1 DDT DDX10 DEFA6 DENR DMWD DNAJC5 DNAJC8 DPEP1 DPP7 DPYSL2 DPYSL3 DRAP1 DSC1 DSC2 DSC3 DUSP1 ECT2L EDF1 EEF2 EIF2A EIF3G EIF4B EIF4E ELANE ELAPOR1 ENO1 ENSA EPCAM EPX ERP44 EWSR1 FABP1 FABP5 FANCA FAU FCER1G FGA FGG FH FKBP11 FKBP3 FLG FLNA FLNB FN1 FTL FUS GADD45GIP1 GANAB GAPDH GGT5 GNG12 GNG5 GP1BA GPA33 GPI GPNMB GSN GSTP1 GYG1 H1-0 H1-10 H1-2 H1-3 H1-4 H1-5 H2BC26 H3-7 H3C15 H4C1 HBA1 HBB HDGF HLA-C HLA-DRB1 HMGA1 HMGB2 HMGB3 HMGN1 HMGN2 HMGN3 HMGN4 HMGN5 HNRNPA0 HNRNPA2B1 HNRNPA3 HNRNPAB HNRNPD HNRNPH3 HNRNPK HNRNPL HNRNPM HNRNPU HSP90AB1 HSPA5 HSPA8 HSPA9 HSPB1 HSPD1 HSPE1 HSPG2 HTR2C HYOU1 IDH1 IFI30 ILF3 IQGAP1 ITIH1 KARS1 KAT2B KCNQ2 KDM4A KGD4 KHSRP KIF18A KIN KNG1 KRT1 KRT10 KRT14 KRT16 KRT17 KRT18 KRT19 KRT2 KRT5 KRT6B KRT6C KRT77 KRT8 KRT9 LAMP1 LAMP2 LASP1 LCP1 LDHA LDHB LGALS1 LGALS3 LGALS3BP LGALS4 LRPAP1 LRRC59 LRRFIP1 LSAMP LTF LUM LYZ M6PR MAGED2 MANF MANSC4 MAP4 MARCKS MARCKSL1 MCM9 MDH1 MDH2 MEGF6 MFN2 MICOS13 MKKS MMP24 MPO MPZL1 MRPL11 MRPL34 MRPL41 MRPL54 MRPS16 MRPS34 MRPS9 MRRF MSN MUC13 MUC16 MUC2 MVP MYH11 MYH9 MYL6 MYLK MZB1 NAA50 NACA NAP1L1 NDUFA13 NF2 NHP2 NONO NOP2 NOVA2 NPM1 NPTN NUCKS1 NUCLEOLIN ORM1 P4HB PA2G4 PARK7 PCMT1 PCNA PCNP PDAP1 PDCD5 PDIA3 PDIA4 PDLIM1 PDS5A PEBP1 PFDN6 PFN1 PGRMC1 PGRMC2 PHB1 PIGR PIN4 PITPNB PKM PLBD1 PLIN3 POSTN PPIB PRDX1 PRDX2 PRDX5 PRELP PRKCSH PRNP PRR15 PRRC1 PRTN3 PSAP PSMA1 PSMB1 PSMB7 PSMC6 PSME1 PSME2 PTMA PTMS PTTG1IP PURB PYGB PYM1 RAB10 RAB14 RAB18 RAB1A RAB7A RALGAPA1 RALY RNASE2 RNASE3 RPL10A RPL11 RPL12 RPL13 RPL15 RPL17 RPL18 RPL18A RPL19 RPL22L1 RPL23 RPL23A RPL24 RPL27 RPL27A RPL28 RPL29 RPL3 RPL30 RPL31 RPL32 RPL34 RPL35 RPL35A RPL37 RPL37A RPL38 RPL4 RPL5 RPL6 RPL7 RPL7A RPL8 RPL9 RPLP2 RPS10 RPS11 RPS12 RPS13 RPS14 RPS15 RPS15A RPS16 RPS17 RPS18 RPS19 RPS2 RPS20 RPS21 RPS23 RPS24 RPS25 RPS26 RPS28 RPS29 RPS3 RPS3A RPS4X RPS5 RPS6 RPS7 RPS8 RPS9 RPSA RPUSD4 RRBP1 RTN4 S100A11 S100A12 S100A13 S100A16 S100A4 S100A6 S100A8 S100A9 SAP18 SARNP SBSN SCAMP2 SCARB2 SEC22B SEC61B SELENBP1 SELENOH SELENOS SERBP1 SERF2 SERPINA1 SERPINA3 SERPING1 SERPINH1 SETD9 SF3A2 SFN SFPQ SH3BGRL SH3BGRL3 SLC12A2 SLC22A10 SLIRP SMIM13 SMIM22 SNAP23 SNRNP70 SNRPA SNRPA1 SNRPB2 SNRPD2 SNRPD3 SNRPE SNX12 SNX3 SOD1 SOD2 SOD3 SPR SPTAN1 SPTBN1 SPTBN2 SRP14 SRP9 SRSF1 SRSF10 SRSF5 SRSF9 SSB SSBP1 SSR1 ST6GAL1 STIP1 STX7 SUB1 SURF1 SYNGR2 TAGLN TAGLN2 TALDO1 TBCA TCOF1 TEX10 TF TFAM TGFBI THY1 THYN1 TKT TLN1 TMA7 TMED9 TMEM109 TMPO TMSB10 TMSB4X TNC TOMM22 TPD52 TPD52L2 TPI1 TPM1 TPM3 TPP1 TRIM28 TRIR TXN TYMP UBA1 UBE2L3 UBE2V1 UQCRB UQCRQ VAMP5 VAMP8 VCAN VCL VCP VDAC1 VDAC2 VIM VTN VWF XIAP YBX1 YBX3 YWHAE YWHAG YWHAH YWHAZ ZC3H15 ZNF440 ZNF648
Column: pr5c01148_si_002.xlsx-proteinGroups_Tissues-Unnamed_1

Paper: PMC13140141
